Paper: PMC7836472
Gene lists read by software from the paper's tables and supplementary files (Rummagene). Names were converted to human gene symbols, whatever the organism studied; row order is not kept.

Column: 12906_2021_3215_MOESM1_ESM.docx-1-Symbol
Caption: total, 39 ingredients of S. nigrum were retrieved through the TCMSP database query (Table A**1**)  Additional file 1: Table A1. Thirty-nine components of Solanum nigrum and their corresponding molecular weight (MW), predicted oral bioavailability (OB) and drug likeness (DL) scores. Table A2. Bladder cancer (BC) related targets in Solanum nigrum. By combining the related targets of active ingredients screened from S. nigrum and the disease-related targets, 100 overlapping targets (involving 23 duplicates) were selected as the key targets involved in the treatment of BC. Table A3. Gene ontology (GO) terms of therapeutic target genes and their corresponding counts, p-value, and FDR. Through the GO enrichment of the key targets, 86 remarkably enriched (p-value ≤0.01) GO terms were obtained, indicating that some targets were involved in tumorigenesis. Table A4. Kyoto Encyclopedia of Genes and Genomes (KEGG) pathway of therapeutic target genes and their corresponding counts, p-value, and FDR. Through KEGG enrichment of the key targets, 89 remarkably enriched (p-value ≤0.01) pathways were obtained, indicating that numerous targets are involved in the processes of tumorigenesis and tumor progression
Genes (77): ABCC2, ACACA, ACHE, AHR, AKR1B1, ALB, ALOX5, AR, BCL2, BIRC5, CASP3, CASP7, CASP8, CASP9, CAV1, CCNB1, CCND1, CHEK2, COL3A1, CRP, CTNNB1, CTSD, CYP1A1, CYP1B1, CYP3A4, DCAF5, DIO1, DUOX2, EGFR, ELK1, ERBB2, ERBB3, F7, FASN, FOS, GSTM1, GSTM2, GSTP1, HIF1A, HK2, HSF1, HSPB1, ICAM1, IGF2, IGFBP3, IL6, IRF1, MTOR, MYC, NCOA2, NFE2L2, NFKBIA, NOS3, NQO1, NR3C2, PARP1, PGR, PLAU, PON1, POR, PPARG, PRKCA, PRSS1, PSMD3, PTGER3, PTGS1, RAF1, RASA1, RASSF1, RB1, RELA, RUNX2, SELE, SLC2A4, TP63, VCAM1, VEGFA
